Source: Rummagene, which extracts columns of genes from supplementary tables. Genes are given as human symbols even where the study used another organism, and not in the table's order.

Genes (122): GBA1, FANCD2, DPEP1, CA7, RPS3, EEF2, SLC22A5, RPL36, NPC1, GNAI2, CD82, TIMP3, TMBIM6, PHF10, SLC17A5, SLC31A1, POSTN, TET2, PEAR1, RPL32, AKR1B10, IGSF9, XDH, FTHL17, NT5DC3, TMED10, PTPRD, OXSR1, CDKN1B, ABAT, PPIB, CRYAB, SERPINC1, CD63, HES1, CTSV, UQCRFS1, PHLDB2, SUCLA2, KIF2A, SLC50A1, NOVA1, CRAT, SPTBN1, NDUFS5, RAPGEF2, CREBL2, MTUS1, BIRC5, TMEM82, RPS12, LAMP1, RAB3IL1, LOC400499, POLR2H, VEGFA, GPX4, EIF4EBP2, COL6A5, RBFOX2, COX6C, STOM, OXR1, ALX4, TNRC6C, PRP4K, KCNJ12, MFSD6, FAU, LYPD5, ARRB1, RPS15, A2M, RPL37, PLCXD1, MPDU1, CPAMD8, CHKA, CHRNA10, ANPEP, RPL28, ANXA11, SLC7A9, RPLP2, MARK2, FLI1, GRINA, MGST1, TBC1D24, RPL37A, HSPA5, TMEM179, GSTT2B, ROS1, CYB5B, TUBA3D, SESN1, ERLEC1, ANKRD39, ZMPSTE24, SLC1A2, TMED2, ACHE, HPGDS, YIF1B, RPLP1, HACD2, NR1H3, TMSB4X, PLOD3, GPCPD1, PHGDH, OGT, NDUFS8, GLUL, DENND5A, GLMP, MYO6, CTSL, SLC6A1, CKB, SLC36A4
Column: aba9869_Table_S3.xlsx-13-Unnamed_7
Caption: aba9869_Table_S3.xlsx

Genes (178): AGRN, VEGFA, TMEM130, H2AZ2, UBFD1, GPX4, NEURL2, ALX4, RPS16, ENDOU, TNXB, RPL28, ACP2, RHOA, PPIB, QDPR, ACHE, LRRC59, RPL18, DPEP1, ALDH1A3, ISOC1, GSTT2B, NUCB1, AQP1, KCNJ12, SLC46A3, DENND10, TXNDC2, HOPX, CTSF, BNIP3, LRIG3, SLC2A1, WBP2, CYB5B, TSPAN11, CRYZ, OAZ1, MFSD11, SCN2A, FTHL17, RAB3IL1, BIRC5, EIF4A2, MTUS1, SCARB2, AAMP, NPC2, TUBA3D, RPL21, B3GNT5, NID2, TPT1, ARRB1, SCD, CRYAB, OST4, PTP4A1, GEMIN7, PABPC1, NOVA1, NPC1, PLOD3, TANC2, AQP12B, CSMD3, SLCO3A1, FASN, CHI3L2, SLC6A1, CSDE1, ACADSB, ABHD3, RPL36, HPGDS, ABAT, FAXDC2, SELENOS, VLDLR, PSPH, LRRC70, ARHGEF10, EDA, CD63, RPLP0, PPIF, CTSL, SV2B, SOD1, GDI2, SELENBP1, PRDX6, BMP3, MELTF, RCN2, GLRA1, AKAP6, NME1, ABLIM1, NAT9, ANXA11, GULP1, APOD, RPL37A, ATF4, LRP2, UBA52, RPL32, TM9SF2, CYP3A5, PTPRD, NT5DC3, RPL15, TUBB2B, HM13, PHLDB2, SSR3, AASDH, PHGDH, FGFR2, PRSS16, CDK5RAP2, MGST1, GPCPD1, GRINA, GPAM, XDH, PIP4K2B, RPLP1, SMYD4, DENND5A, GALK2, EEF2, NLGN1, ABCD2, ECE1, CYP3A4, ATIC, CCT5, HEXB, KCP, SEL1L, EEF1A1, DHRS11, TMBIM6, TRHDE, ACTG1, CHRNA10, STOM, TBC1D24, NXF1, NAV2, STARD3, MPC2, DSCAML1, LYPD5, GAPDH, FARSB, ALDOA, CRIP1, A2M, ANPEP, OXSR1, RNFT2, RPS3, UGT2B15, FAM89B, SUGP1, CAPRIN1, RAB27A, SLC17A5, SLC5A8, EIF4EBP2, SLC36A4, PDIA3, PLIN2, ADHFE1
Column: aba9869_Table_S3.xlsx-14-Unnamed_7
Caption: aba9869_Table_S3.xlsx

Genes (155): PLSCR3, DGCR2, CA7, STX2, CHI3L2, EEF1A1, PHGDH, CREBL2, BZW2, QDPR, SSR3, RPS12, PSPH, TBC1D24, PHLDB2, VLDLR, ANXA11, CDKN1B, RNASET2, PPIB, RNFT2, ATIC, LRRC59, PRDX6, ATP1B2, MBNL2, CALU, CHP1, AGRN, ISOC1, COQ3, HOPX, SLC17A5, RPS11, GRINA, CTSF, ENTPD5, JAKMIP3, KCNJ12, IGSF9, MELTF, SLC50A1, DPEP1, RPL28, FASN, TANC2, ENDOU, RPLP0, HPGDS, CCT5, FOXP4, ANPEP, AKAP6, CYP3A5, LOC400499, VAT1L, PNLDC1, FAM20C, GPX4, RPL9, EIF4A2, RPL7A, GPAM, EEF2, SPARC, PPIF, RPL18A, SELENOS, AAMP, GSTT2B, SLC36A4, RAP1B, PEAR1, XDH, CMTM4, YBX1, RPLP1, APOD, GSTT4, RPL34, RAB3IL1, LYPD5, AREL1, COL4A6, UBA52, RPL12, EIF4EBP2, RPS9, CYP3A4, SLC2A8, FIS1, MMEL1, RPL37A, ALX4, BMP3, TUBA3D, WBP2, ANK2, GULP1, ABHD8, TMEM41B, PTP4A1, DHRS2, LRP2, FAU, MED6, CISD2, RPS8, HERPUD2, SLC6A1, CKB, CD63, FLI1, CYB5B, CEBPG, TSPAN11, NOVA1, FTHL17, RPS3, SOD1, MGST1, AQP1, RPS15, NXF1, ACP2, RPL18, NR1H3, SMYD4, COL6A5, ARRDC2, GEMIN7, ABAT, LDLRAP1, TXN, EIF1AX, NPC2, RPS5, MINPP1, MAP7D2, RPLP2, SLC7A9, LPIN2, RPL13, GLMP, CPAMD8, TMEM82, OAZ1, UGT2B15, RPL8, NID2, ROS1, AMPD2, RPL32, MLYCD, ATF4
Column: aba9869_Table_S3.xlsx-15-Unnamed_7
Caption: aba9869_Table_S3.xlsx

Genes (251): CYGB, RNASEK, ANK2, SEC11C, WBP2, CEBPG, TXNDC2, GPX4, CRLS1, SCD, ARHGAP18, B3GAT2, ECE1, MRPL24, ATIC, ADD1, SLC16A12, RPL32, SGSH, CILK1, POU6F2, PEAR1, CPAMD8, TRNAU1AP, ESD, DUSP7, NR1H3, FAU, GAPDH, CLIP1, SERPINI1, EIF4E3, ANKS1B, MAP7D2, PARL, RANBP1, NTM, ABHD3, VDR, H2AZ2, MGST1, OAZ1, NPC1, SLC36A4, QDPR, PPM1E, NAT9, GRINA, TSN, NEURL2, CSMD3, TUBA3D, DSCAML1, CHRNA10, TMEM256, PARPBP, RAB3IL1, CASK, DBI, CEBPE, SNX24, DHRS11, SLC13A5, STOM, NAA80, UQCR11, SMYD4, TM9SF2, KCP, PNLDC1, CACNA2D3, SLC24A4, PSPH, CYP3A4, COL6A5, ALDH1A3, MINPP1, CHST6, LRPAP1, SLC3A1, PPIB, HERC2, SREBF1, HERPUD2, GSTT2B, AQP12B, PRDX6, FAN1, ABAT, GALK2, TRHDE, EIF5A, B4GALT1, RHOA, CTSF, MICAL2, CTSL, FOXG1, RNF11, FASN, TSPAN11, AFMID, G2E3, RPL24, IPO11, ACADSB, RPLP2, ABCG4, OSTC, TAF15, OXR1, HSPA8, PHLDB2, MTUS1, FRRS1, CRYZ, HNRNPK, YPEL1, DESI1, VAT1L, UQCRFS1, TCAIM, RAB6A, CLIC5, PGAP1, PMP2, CERS6, GULP1, NUCB1, LAMP1, HPGDS, STX8, ISOC1, LMTK1, SPTBN1, WIF1, MBNL2, MTARC1, VLDLR, AKAP6, XDH, GPAM, CDKN1B, MMP24, NT5DC3, CLTA, SLC17A5, WDSUB1, ROS1, SOD1, LLGL1, SLC26A11, RPL39, SLC2A1, KCNJ12, CD63, DLGAP1, ARF4, CHAC1, SV2B, SLCO5A1, RPL27, ACACA, APOD, DDR2, PPFIA2, SLC30A1, ALX4, FAM89B, CYP3A5, SAMM50, ARSJ, DPEP1, SLC5A8, VDAC2, PLEKHA5, SLC35B2, DENND5A, ANPEP, EFL1, IFI44, AGRN, GAS2, ZNF106, OXSR1, QKI, TECR, CHP1, TUBGCP6, SLC50A1, MRPS21, MELTF, IGSF9, NAA50, TUBB2B, SLC10A2, CYP2J2, CHI3L2, TENM3, ABITRAM, CTSV, EEF1A1, ANXA11, SLCO3A1, DLST, SCARB2, AGPAT3, NGLY1, FARP1, LRP2, FTHL17, FERMT2, HSDL1, ARRB1, TMEM82, EEF2, ATP5MG, FAXDC2, EIF4EBP2, SMPD1, TUBA1A, ENDOU, SPATC1L, NOVA1, RNASET2, A4GALT, LRIG3, PFKM, SOX2, EPHX1, RPS18, NPC2, GEMIN7, ABHD8, LYPD5, ACHE, ATP6V0A1, PABPC1, HADHB, SERPINC1, RPL6, PPIF, UGT2B15, ALDH3B1, GLG1, GK5, ARHGAP20, CYB5B, ECHS1, BNIP3, H3-3B
Column: aba9869_Table_S3.xlsx-16-Unnamed_7
Caption: aba9869_Table_S3.xlsx

Genes (183): TUBA3D, MFSD6, SLC50A1, VEGFA, PLPP6, PPIB, ANPEP, HSP90B1, PHF10, ENDOU, UNC93A, GSTT2B, ACVR2B, ADK, TMBIM6, IFI30, RAPH1, GLUL, PLOD3, ABLIM1, BCAP31, SGSH, CNPY2, HSPA5, HACD2, ERLEC1, CTSV, CHRNA10, PTPRD, NTAQ1, VKORC1L1, OXR1, SOD1, NR1H3, SESN1, COQ3, ABAT, POSTN, LEPROTL1, FOXP4, APOD, CREG1, SLC35F6, FAM89B, EIF4EBP2, LIMA1, ARRB1, EPB41L1, SLC36A4, GALK2, MARK2, AKR1B10, ENTPD5, NAT9, CD63, SLC17A5, MIDN, SSR3, SCARB2, FTH1, CRAT, PLXDC2, PFN4, DPEP1, ISOC1, DERL1, TMED9, MDH1, PTN, GUSB, LHFPL4, TMED2, PEAR1, FCGBP, SLC10A2, PLSCR3, SCN2A, RPLP1, PLIN1, CD82, LAMP1, SLC6A1, CTSL, CHKA, ZNF512B, SEMA6D, PRSS8, CYB5B, SLC7A9, CMTM4, SLC17A6, RBFOX2, PPT1, STOM, ITFG1, GLDN, FLVCR2, TRHDE, A2M, FRK, RCN2, PDIA3, OXSR1, TANC2, VLDLR, RPL37A, CPAMD8, COL6A5, TET2, ACP7, CRYAB, SELENOS, CCAR2, PLIN2, GPX4, CPM, LYPD5, KDELR2, ABHD3, TM9SF2, UNC5C, GSTT4, MPV17, IGSF9, GPCPD1, FUT8, NPC1, KCNJ12, AGRN, M6PR, VPS13B, TMEM256, CHI3L2, IQSEC1, MANF, ALX4, CALCOCO1, FTHL17, MGST1, ECE1, HEXB, YIF1B, ACHE, GRINA, ANXA11, LPGAT1, FAXC, GLMP, KIF2A, ABCC1, TMEM179, SSR4, LRIG3, HPCAL1, PMP2, POLR2H, NDRG3, SRGAP1, TMX1, BAHD1, DSCAML1, EMC10, SHISA4, THEM6, AKAP6, MTUS1, MPDU1, GPT2, AFMID, PER1, FGFR2, WBP2, HPGDS, SMPD1, TNRC6C, XDH, YBX1, IGF1R, CYP3A4, TMEM82, B3GNT5, VAT1L, NDST2
Column: aba9869_Table_S3.xlsx-17-Unnamed_7
Caption: aba9869_Table_S3.xlsx

Genes (159): CYB5B, KLKB1, FEZ2, NDUFS1, ATP5MF, LYPD5, NDUFV2, OST4, RPLP2, ISOC1, PLSCR3, HIGD1A, APOD, ISCU, DNAJC19, CD63, RPL7A, UGT2B15, TMEM86A, FCGBP, NDUFA2, KCNJ12, RPS21, RPS20, CHMP7, CYP3A4, RPS29, PLPP1, UQCRB, RPL18, PHLDB2, UQCR11, RPS15, UBA52, ATP13A3, FIS1, BIRC5, NT5DC3, PHGDH, PLOD3, RPS3, RPL17-C18orf32, NFS1, RPL13A, ATP5F1E, UQCC1, RPL35, SLC50A1, MMEL1, RCN2, MELTF, RPLP1, PLIN2, COX6A1, RPL36AL, RPS13, COX4I1, SCD, RPL37, RPL34, RPS27A, AASDH, EIF4EBP2, RPL31, PLEKHM3, COL6A5, RPL7, RPL38, UBC, FAM162B, IGSF9, RPS17, AAMP, RPS3A, FAM8A1, LOC400499, TUBA3D, NFU1, RPS12, ENDOU, ANXA11, TRHDE, PRDX6, GPX4, GSTT4, ARRB1, RPL10, RPL9, RPS8, RPL32, ERAP1, UQCR10, CHI3L2, SELENOS, NDUFS7, RPSA, RPL36, COX7C, RPS24, RPS11, ALX4, RPS14, CTSL, ATP5MG, RPL27A, A2M, GRINA, AGRN, PLRG1, RPL13, PSPH, TIMM10, SMYD4, RPL21, ABAT, OGDH, MGST1, RPL37A, ACP2, CHRNA10, RAB7A, PPIB, HAX1, RNASET2, NDUFS8, SUCLA2, SLC6A1, FAU, NDUFS5, RPS26, ALDH1A3, XDH, ANPEP, PTPRD, TXN2, RPS16, RPL39, SLC17A5, HPGDS, TRMT112, B3GNT5, GLUL, CD82, TNXB, TPT1, GALK2, RAB3IL1, SLC13A5, FAXDC2, SDHB, DPEP1, GHITM, GNAI2, HOPX, COXFA4, RPL28, CPAMD8, COX6C, SOD1
Column: aba9869_Table_S3.xlsx-18-Unnamed_7
Caption: aba9869_Table_S3.xlsx

Genes (218): GRINA, COX18, NME1, CDK5RAP2, PABPC1, RPLP0, ATF4, PSPH, NOVA1, RPL14, SLC17A5, RPL39, SDHD, RPS11, ALX4, PRDX6, AASDH, GULP1, RPS21, RPL10A, HPGDS, CSDE1, GSTT4, UBP1, SELENBP1, RPL26L1, PIGP, SOD1, CRIP1, SCARB2, CD63, UBA52, EDA, CHI3L2, MDN1, RPL13A, YBX1, QDPR, RPL17-C18orf32, PMP2, DPEP1, RPS7, TM2D1, ATIC, HOPX, RPL13, AMPD2, NPC1, RPLP2, PSMD7, MPC2, AFMID, RPS27A, AGRN, RPS14, WFDC2, RPS8, RPS17, GSTT2B, SPECC1L, AKAP6, ANP32A, RPL35A, RPL10, TRAPPC5, OST4, CMTM4, TMED10, NADK, RPS12, MVD, MRPL48, ESD, RPS20, TOMM7, MOCS2, DIPK2A, FAU, MADD, SLC7A9, RPS23, ANK2, TSPO, CPAMD8, OXR1, NPC2, CEBPG, TPT1, RPS18, SLC35F6, TSPAN11, RACK1, RPS16, RPL27, RPL28, RPL38, ELOVL7, RPS9, ARHGEF10, EEF1A1, XDH, TM9SF2, SERPINI1, KIF2A, CREBL2, LOC102724652, RPL18, RPL23, LAMP1, FTHL17, NCBP3, HK2, EIF4A2, DNASE2, PHGDH, CANX, HSP90AA1, SLC50A1, THAP1, IFI30, PPIF, RPS26, RPL36, RPL8, ISOC1, UROS, DHRS11, PLRG1, CYP3A4, MELTF, RPL23A, RPL36AL, HEXIM1, PCBD2, EIF3E, GEMIN7, MYO6, GPAM, CTH, RPL15, POLR2H, TUBA3D, DDX5, OAZ1, RPS5, RPL27A, RPS15A, RPS3, RPL34, HECA, ATP6V1B2, GLIPR2, OTX2, HADHB, GDI2, FTH1, CRYAB, RPS13, TNRC6C, ATP5MC2, GAPDH, ARRB1, ECI1, WBP2, RPS3A, ACTG1, CEBPD, GPR139, MBD6, ATP6V1G2, LRRC70, TXNDC2, IGSF9, RPL21, YIPF1, RPS10, ADISSP, RPS19, SEC23A, EIF1AX, RPS4X, TMBIM6, BSG, RPL18A, BNIP3, RPL35, CHSY1, CNBP, LIG4, EIF4EBP2, LARP6, RPL37A, PDIA3, CCT5, RAB3IL1, CCDC124, PRDX1, LAMTOR5, BCO2, PLSCR3, CAPRIN1, RPSA, BCAP31, ECHS1, PEBP1, RPS27L, RPL9, RPLP1, B3GNT5, RAB32, EEF2, ETF1, FIS1, FASN, RPL32, KCNJ12, GPX4, RPS15
Column: aba9869_Table_S3.xlsx-19-Unnamed_7
Caption: aba9869_Table_S3.xlsx

Genes (186): RPL23A, ANPEP, ABAT, RPS3A, MELTF, PLRG1, SDHB, LOC400499, UQCRB, RPL13A, RPS29, PRDX6, FAU, RPS24, RPL27A, ATP5MF, NFS1, CHCHD2, RPL37A, COX5A, PPIB, RPL18A, TPT1, EIF3E, RPL6, UROS, UTP23, UQCR11, RPL7A, NDUFB3, RPS28, OST4, RPS12, RPS17, RPS4X, PABPC1, RPL17-C18orf32, COX7C, HPGDS, ATP5IF1, RPS3, NDUFB10, RPS21, ATP6V1F, RPL30, ATP5MG, SLC6A1, RPS5, RPL31, MRPS7, UBA52, TOMM20, LYPD5, RIOK3, RPS10, RPS14, RPL24, ATP5PB, ATP5PD, DPEP1, UBC, EEF2, RPS11, RPL39, NDUFV1, COX6A1, IGSF9, RPS13, A2M, RPLP1, ARPC3, AGRN, PDCD2, RPS20, NDUFS2, RPL35, CHMP7, NDUFS4, RPL34, RPL36AL, COX4I1, RPL26L1, COX5B, RPL9, GLUL, RPL35A, RPL15, ISCU, RPL37, RPS15, PLEKHM3, RPS8, SMU1, PMP2, NDUFV2, ATP5F1E, MRPS16, PHLDB2, RPLP0, AAMP, BZW2, RPL23, AKR1B10, ANXA11, RPSA, HIGD1A, COA5, FIS1, GHITM, SUCLA2, B3GNT5, RPS9, RPL14, RPLP2, CKB, TIMM10, RPL36, APOD, RPS16, COXFA4, COX6C, PLOD3, NDUFS1, SLC25A6, UQCRQ, PPAN, MRPS11, RPL10, RPS19, RAB7A, UGT2B15, FAAH2, RPL18, CHI3L2, EIF4A2, RPL8, ISCA1, ATP5PO, NDUFB8, RPS26, RPS6, RPS15A, TUBA3D, NFU1, ACP2, OGDH, RPS2, SETMAR, RPL38, RPS27A, DNAJC4, MEA1, RPL12, DHFR, POMP, EEF1A1, RPL32, FEZ2, TMEM167A, NDUFA2, RPL21, CPM, NDUFS7, RPL28, UQCC1, NAA50, RPL7, UQCR10, NT5DC3, PTPRD, SOD1, PPIF, UQCRFS1, YBX1, DBI, CD63, RPL13, NPC2, RPS23, CSTF2, HAX1, CHRNA10, NDUFS5, NDUFS8, RPS7, FAM162B
Column: aba9869_Table_S3.xlsx-20-Unnamed_7
Caption: aba9869_Table_S3.xlsx

Genes (680): PRKCSH, LRRC70, PDE4D, JPH3, UBE2H, MYH10, CAMTA1, FOXP4, GPR107, SPATA13, HUWE1, NR5A2, DLG1, CDKL4, KLHL3, MATN2, IRF2BP2, INSR, MAP1B, DNAJC12, GLG1, UNC13B, ARPC4, ABTB2, BAHD1, PTPN13, EFL1, ADAM10, PSD3, UBE2R2, GNB2, LMO1, SBK1, TCF7L2, GRM3, PRPSAP2, AGPAT1, SH3KBP1, BICRA, TDG, MNT, JADE3, SUN1, LRRC4C, CAPN15, FMNL3, CDO1, XPNPEP1, TOGARAM1, EML1, ACSL5, SCN2A, NEURL2, CDKN1B, SH3BGRL, PROM1, PLEKHA5, RBFOX2, ADRB2, ZNF704, ARHGAP32, ATP1A3, PDPK1, CPEB2, ATP13A3, DTNB, GTF3C5, DHDDS, TMEM53, CHRNA7, BCAS3, PROX1, NEURL1B, DLGAP1, TIGD5, ERP29, ZNF585A, STK3, CACNA2D3, PAX6, NFKBIA, PRKACA, SLC6A1, MYO9A, APLP2, STK26, CISD2, SESN1, H2AZ2, HES1, ARIH1, RGL1, TOP1, IGSF9, BAG4, ZNRF2, ARHGAP1, ACHE, DDX6, SYDE2, ZNF609, PLK3, ARID2, CLSTN1, ATP6V0C, DAAM2, C1orf167, PHGDH, RPRD2, PTN, KLF10, DGKD, KLC1, EPHA5, NLK, MSI2, SPSB1, GLRA2, COL6A5, DIAPH3, STAU2, VPS37A, KCNH7, RHOA, DPH6, CLASP1, ATP8A1, SLC25A12, MBD6, PFKM, DYRK4, NCAPH, COA7, FGFR2, TMEM184B, CSDE1, SNX18, KMT2E, GPC6, KANSL2, QRFPR, CAMKK2, EEF1A2, ZBTB35, RAP1GAP, HNRNPL, EFNB2, PPARG, CACNA1C, CDYL2, SGCZ, TMTC3, HIPK2, OSBPL1A, TIA1, NUAK1, ARHGAP21, HPCAL1, RFNG, PAM, TSHZ3, DAB2IP, ABCA5, FUT2, PRKAR2A, BCL2L1, SSBP3, LAMA2, ACTMAP, BTAF1, FRMPD2, ADAM11, ATRNL1, ZXDB, SMAD6, HNRNPCL1, SLC9A3, NKAPD1, SOCS5, DSCAML1, ALDOA, MACO1, CD1D, STX12, HTR1A, CCDC112, NRF1, FLYWCH1, NCKAP5, ATP10D, TPRA1, RUNX1, UIMC1, NBEA, LIMA1, IFI30, SOX2, UBN1, MAPK10, FAM120A, NETO2, SPARC, RERE, KCND3, PDE9A, NTM, DENND5A, WDR33, MTREX, ADCY3, RBMS1, TBCD, CADM3, BSG, TIAL1, FAT1, TET2, ADAMTSL3, PNPLA2, ORAI2, PCF11, AUTS2, SAMD11, SOD1, DOT1L, DDX3X, CPLX1, LSAMP, DNAAF4, CD22, MRPL58, SYT16, IGF2, C15orf61, RNF121, GATAD2A, PTPN7, MOB2, SMAD1, MED13, DGKQ, ZFHX3, ERC2, EVA1A, SPOP, CTBP2, UBE2G1, HMGCS1, MPP7, DPP10, KLK2, GOLPH3, SLC18A3, RBPMS2, SIGIRR, ENAH, USP32, NCOA2, RTN4, NUP160, GLDN, ATP6V0A1, CRYAB, RASD1, CCSER1, ABR, HNRNPK, FYN, CBFB, URB2, TCN1, FAXC, DUOXA1, PELI2, EGR3, CKB, EIF4ENIF1, PITPNB, CIC, TXNDC2, RAB3C, UBL3, NRG2, DIRAS2, MTMR14, PNLIP, SDF4, SALL3, CRAMP1, DCAF7, PRTG, ONECUT1, GYS1, ADGRL3, KCNT1, MAP2K1, NPDC1, FOXK2, TENM3, PLCB3, TAF4, NOTCH2, SLC5A7, EPB41L1, TOB2, TIAM2, DCAF6, ROBO2, DYRK2, PTK2, NTN1, SCD, SEMA6D, ZBTB3, RANBP9, TTK, KCNB1, SLC16A12, MEIS2, PPP2R5D, VAT1L, CACNB2, ACTN1, BOLL, ELOVL7, MEX3A, TPM1, FBXO32, SYT3, FAM89B, FAM110B, KPNB1, FLI1, DHX33, FAM135A, KLHL17, CTNNB1, CSNK1G3, MRPL44, JUN, MYB, CELF4, ZNF362, KAZN, SLC17A5, MAST2, CHRD, IPMK, GRB14, POSTN, EIF5A, RORA, CRYZ, LDB2, DAZAP2, CBL, DIDO1, SPOCK2, TNIK, VHL, TLK1, LMBRD2, ACTG1, PCMTD1, P4HA1, PCYT2, C11orf24, ARID5B, PLCXD1, PLS3, MMP14, DYRK1A, B3GNT5, IGDCC4, SKI, NOSTRIN, KXD1, DRGX, NDST2, CASZ1, SCAI, KIF2A, ANKRD17, PTPRG, LRIG3, GABRB1, TENM2, LZTR1, FRAT2, OPN4, CUX1, GLMP, USP3, PXYLP1, ATP2B3, PLD3, CSRNP2, IFI44, TPRG1L, SH2D5, ZYG11B, RIMS2, ADCK5, SMG6, PFN4, SLC22A5, CLN3, MCC, MTNR1B, SLC7A14, NR1H3, DST, NAA15, BAZ2B, MTA1, CWC27, COBLL1, FBXO11, ABHD17C, MXI1, MSH4, ZNF75D, ABAT, IRS1, BAHCC1, SPECC1L, MCF2L, SYNCRIP, PDE8A, TEAD1, JMJD6, FAM174C, MARK2, DIP2C, SNAP25, VLDLR, ARRDC3, PUF60, RASL10B, TNPO3, NRBP1, TRIM3, ACVR2B, TNK2, PIP5K1A, EVA1C, TMEM86A, RAB8A, ARHGAP20, PLPP1, PTPN9, PTF1A, ID2, QKI, AFF3, XBP1, NAV3, SBSPON, TRIM71, ARRDC2, CSNK1A1, GSK3B, HDAC4, GNA13, LARP4, TARDBP, EIF5B, MICALL2, LMAN1, RAC1, TTBK1, NGB, ARHGEF17, LAMP5, SYT12, GLIS2, ZBTB14, ARCN1, ROCK2, CLOCK, SLIT2, PPFIA2, MTMR3, DDIT4L, IL16, FAR1, NEMP1, PRPS1, COL4A6, ECE1, AGO2, OXR1, CHRNA3, SIAH1, AK5, PFKFB3, NOVA1, SLCO5A1, ZFAND6, WIPI2, NR2E3, SLC5A8, PWWP2B, PRRC2A, FAM117B, PRKAG2, TREH, MBNL2, ANK2, SLC36A4, CDK14, DNM1, RAMAC, LINS1, GPSM2, SGF29, AMDHD2, SUCO, SV2B, BNIP3, PAPOLG, PALS1, KLF7, SOX17, OSR2, GNAQ, HPGDS, ETF1, DCAF12, TCF12, FOXN2, LHFPL6, STX1A, GLRA3, ATXN7L2, KCNIP4, ZNF567, ALDH4A1, RPUSD2, CHSY1, STUB1, GRAMD1B, PRDM1, SOCS7, SLC6A13, DDR2, TLE4, SYT7, TGFBR1, MAP2, LYPD6B, MED25, B3GAT2, SRGAP1, DUSP12, CPM, ATAT1, PUM2, PHYH, PLEKHG4, RLF, NFKBIZ, ULK3, KLHL21, PTBP2, DVL3, ATP1B1, AEBP2, HSBP1, LIPM, MPDZ, GRK3, ZMYND8, TNPO1, CAMSAP1, PPP6C, CMTM4, PCGF3, P4HB, GNAO1, GARNL3, TMEM216, SCRT1, GABBR1, OTOP3, KIF27, ARHGAP35, RNF11, SYT1, PPM1A, TSPAN11, MAP4K3, PURA, KCTD16, REEP1, ESRRG, ELAVL4, SLC41A1, SUCLA2, PBX1, CSNK1E, BRSK2, LATS1, SMG5, SNX4, NDRG3, SLMAP, ACSL4, UGT2A2, MKRN1, ATG14, SRSF4, TRMT2A, RAPGEF2, MLLT10, VGLL4, UBE2J1, RFX3, TRIR, ITPR1, ABHD8, DSCAM, PDIA3, ANKS1B, B4GALT1, GABBR2, MEAK7, ZNF316, ZBTB20, VEGFA, PDE7A, PHACTR1, ASF1A, NMUR2, EIF2AK3, CTDSP1, RBM4, CPTP, PPCDC, PTPRB, MKNK1, UNC13A, LCMT1, NHERF2, DMRTA1, RAB37, AKT1S1, VOPP1, TNS1, PKNOX2, IQSEC1, MAP3K9, G3BP1, IGF2BP1, KANSL1, YBX1, ELL2, WDR45B, GPC5, SRSF2, LCOR, CSPG4, DGKI, NIPBL, SOX4, PDE1C, NADK, E2F3, YWHAZ, PICALM, NCAM2, KIF13A, SLC22A2, ARID1B, GRIN2B, CRIM1, SLC2A8, TMTC1, CUL3, RUFY2
Column: aba9869_Table_S3.xlsx-21-Unnamed_7
Caption: aba9869_Table_S3.xlsx

Genes (318): DBR1, LOC400499, BCAP31, GEMIN7, MOCS2, GPAM, TPT1, XDH, MICOS10, DERA, DBI, RPS16, ACSF2, CTSV, RPL13A, OAZ1, BCAT1, ETFB, PHB1, RPS10, SDHB, RPL27A, PDIA3, AHCY, NUDT19, NDUFV1, ACADM, PSPH, DAG1, NDUFS5, FBN1, ECI1, CYP3A5, RPS24, RPL37A, RPL36, ABCB1, NDUFS2, TOMM7, HERPUD2, ATP5MG, RPS8, RPL14, ATP5PO, SLC7A9, FTH1, EIF4A2, FAXDC2, FTHL17, MAN2B1, DHRS4, GPT2, RPS17, MPV17, UBP1, PEBP1, GLO1, CNPY2, SERPINI1, PRDX3, PPT1, GPCPD1, RPL18A, RPS13, EDA, SDHD, RPS19, SELENOS, SLC2A8, ADHFE1, SSR4, MBD6, ABCC1, CTSD, ALX4, GLS, SHISA4, MASP1, RPS6, SLC10A2, FAAH2, ALDH1A3, TRAPPC2L, RPS18, ACADVL, RPS21, AGPAT3, DMAC1, RPLP1, MTARC1, RPL34, HADHB, RPL9, TMEM82, RPS26, IVD, CAT, RPL17-C18orf32, MPC2, CYB5B, HIBCH, GPX4, ATP5PF, PMPCB, PSMB2, TMEM53, RPL10, UQCRC2, BIRC5, UPB1, BCKDHA, RPL8, CD63, EEF1A1, RPS7, QDPR, KYAT3, HINT1, ACAA2, RPS29, PLXDC2, SSR3, RPL12, CRYZ, PSMA2, RPS11, ASAH2, RPS15A, MMP24, EIF4EBP2, ACADSB, RPL37, HEXB, RPL15, MELTF, RPS20, MPC1, UBA52, RPS5, MDH2, SELENOF, PYCR2, BPHL, ENDOU, RPS23, CBR1, TUBA3D, ATP5F1C, VDAC2, NPC2, OST4, GAPDH, RPS9, OSTC, FAHD2A, POMP, UQCRQ, WIF1, RPLP0, COX6C, GSTT4, TXNDC17, HACD2, DERL1, SLC50A1, TAGLN2, PCBD2, UGT2B15, COX4I1, RPL38, ECH1, ISOC1, ATP5F1A, GDA, FCGBP, SLC17A5, RPLP2, NDRG3, ENTPD5, ECHS1, RPL21, ETFA, PNP, HSPA8, ADISSP, FAU, KCP, HPGDS, PRDX5, RPL28, HSDL2, ACO2, ACO1, HSD17B8, DHRS2, TMEM256, HNF4A, PRSS16, ATP5F1D, TXN, ATF4, ARHGEF10, SLC22A3, TAF13, RPL32, NDUFB9, ATOX1, COX7C, RPS4X, RPL30, TXNL1, COX6A1, LAMTOR5, CALU, ARSJ, OAT, CPVL, ATP5IF1, DAD1, RPS2, DENND5A, HDLBP, CALML4, SLC3A1, RPS27A, RACK1, GSTT2B, AFMID, DPEP1, CYP3A4, BZW2, RPL31, NDUFB5, MISO1, NDUFB11, PMP2, PHGDH, SCD, PPIF, CPT1A, DHRS7, ATP5PD, ATP6V0B, RPS12, NDUFB2, RPL10A, RPL3, RPL35A, ATP5F1E, SOD1, SGSH, RPS3, RPS27L, RPL23, SSR1, RPL35, RPL24, SLC36A1, UQCR10, MESD, RPS14, SOD2, SLC2A6, DAP, PFKFB3, EIF5A, TALDO1, HSD17B10, PLIN1, ALDH6A1, RPS15, NDUFB8, ATP5ME, TECR, ATP5MC2, SPARC, MDH1, MGST1, PSMB4, ACOX3, RPL13, RPL27, PLIN2, RPSA, P4HB, SLC25A22, VKORC1L1, ARSB, CHP1, PABPC1, DLD, ALDOA, CISD2, RHBDD1, NME1, RPS28, FBP1, ATP5F1B, PPIB, TMEM14C, CMTM4, AKR1B10, CTSL, IDH1, HSD17B4, RPL18, TXN2, M6PR, PSAT1, TMEM258, NR2C2, TMEM86A, SLC36A4, AKAP6, SDHC, RPL26L1, RPL7, UCP2
Column: aba9869_Table_S3.xlsx-22-Unnamed_7
Caption: aba9869_Table_S3.xlsx

Genes (315): CREBL2, HPGDS, RPL37A, RPS5, CYB5B, THSD4, RPS14, BNIP3, UBA52, MRPL51, RPS29, BIRC5, PSMD8, RBM28, RPS24, RPS16, RPL10, SLC50A1, ANK2, VDAC2, RPL31, TMSB4X, RPL24, ALDH3B1, PDAP1, RPS27A, ACLY, RNFT2, MGST1, RPS19, TAF13, LSM1, RPS15, RPS9, RPS18, TNS1, ETFA, RPS4X, SERPINI1, NME1, POLR2F, BCAP31, PUS10, BKGD, OSTC, ANXA11, RPS27L, CCT5, ABTB2, RPL8, WDR43, RPL6, TOMM20, RPS3, ECE1, SCCPDH, ATF4, DBI, SPARC, GEMIN7, RPL3, ACTG1, AADAT, DAG1, CPAMD8, FTHL17, NUPR1, HSD17B10, SERPINC1, MRPL48, GPATCH4, CISD2, LIMS2, TPT1, WDR75, MPP2, TAGLN2, RPL13A, EEF1A1, TIMP3, ATIC, PFDN6, TXN, CALU, CBX5, EIF3E, FTH1, CLIC5, LOC102724652, FGFR2, TUBA3D, RPL23, YAP1, BCAT1, DHRS2, FHDC1, ECHS1, AKTIP, RPSA, ACAA2, LIG1, NUP58, PABPC1, DIABLO, EIF4A2, RPL10A, CRIP1, CALML4, TKFC, PPIL1, SNRPF, RPS21, TDP1, CS, SPTY2D1, RPS3A, WIF1, CFL2, LRRC59, ANXA7, CLVS1, MYL12A, MTNR1A, RPS28, CHRD, AHCY, SPOP, RPL34, HECA, ARRDC2, DARS1, RPL14, CHMP2B, DIPK2A, LAMA2, RPS13, RPL18, RPS26, HIBCH, ZMAT2, PCBD2, ENTPD5, RPS20, NAP1L1, PLPBP, MYH10, AKR1B10, MPC1, WFDC2, PTP4A1, UBAP2, BMPR2, RPL27A, MISO1, RPL12, FKBP1B, AGTRAP, RPL4, CYP3A4, NOB1, RPL15, HARBI1, RPL37, MRPS7, M6PR, THAP1, RPLP0, CTSL, ARPC4, PTCD2, METAP2, EIF5A, RPL27, PLRG1, HOPX, RMDN1, FAU, RPS11, RAC1, ERI3, DUSP10, PRDX6, PLPP6, HADHB, GSTT2B, CAT, DAP, PPIF, TSPO, SHISA4, PSMA2, ATP5MC2, EIF4G2, QKI, TSPAN11, GSTT4, KTI12, RPL23A, QDPR, HSPG2, RPL7, EIF3I, TIPRL, CD82, SPECC1L, XPNPEP1, RPL28, RPS15A, RPL21, NCAM2, TIMM8B, RPL32, PPIB, ENDOU, CYB5R5, RPLP1, HSPA8, ECI1, CYB561D1, TALDO1, VAMP2, RAN, ADK, CAPZB, ANP32A, TXN2, NHLRC2, CEBPD, FOXG1, RAB6A, DMAC1, RPS6, TIMM17B, RPL30, RPS8, GULP1, RPL35, CTSD, RHOA, NUCB1, HAGH, EIF4EBP2, DNAJB4, ROS1, EIF3K, SOD1, RPS17, RPL26L1, RPS12, MRPL46, RPS2, RPL36AL, COX18, BZW2, ADISSP, BRK1, TMEM14C, RNF11, RPL17-C18orf32, CD63, CNBP, ETF1, LAMTOR5, RPS23, SLC35F6, DAD1, MBD6, SPTBN1, PFDN1, COQ3, RPS7, RPL38, COL6A5, RPS10, JUN, EIF1AX, DHFR, RPLP2, MVD, SELENOS, MFSD6, ISOC1, RPL35A, MAP3K15, ESD, TXNDC17, RPL5, YBX1, RPL13, HINT1, OST4, SQOR, TKT, ARHGEF10, UBFD1, CDC42, RPL36, CYGB, AGRN, WDR47, RACK1, TWSG1, LMNA, AKAP6, RPL7A, EEF2, TMEM256, PLIN2, RPL39, SDHD, CBR1, TM2D1, RPL18A, RPL9, COX4I1
Column: aba9869_Table_S3.xlsx-23-Unnamed_7
Caption: aba9869_Table_S3.xlsx

Genes (40): SLC17A5, PLOD3, FOXP4, TOB2, PTPRD, MXI1, ACHE, TNRC6C, PLCXD1, OGT, GPCPD1, LOC400499, OBSCN, CRYAB, LYPD5, MIDN, HPCAL1, STOM, AGRN, CKB, IGSF9, SLC36A4, SRSF4, FAM135A, PHLDB2, CD63, KCNJ12, EML1, SEMA6D, NDRG3, NOVA1, DAB2IP, CPEB2, PHGDH, TBC1D24, NRBP1, PLSCR3, DAAM2, RSF1, TUBA3D
Column: aba9869_Table_S6.xlsx-Astrocytes_A-Unnamed_7
Caption: aba9869_Table_S6.xlsx

Genes (66): OXR1, SLC1A2, MKNK1, ZBTB20, PRP4K, SPEN, GBA1, RSF1, KCNJ12, PLCXD1, CPEB2, MDN1, SLC36A4, GLUL, ARRB1, FLI1, ACHE, ROS1, NOVA1, SLC31A1, SRRM1, SLC22A5, MIDN, NT5DC3, UBL3, GDI2, DENND5A, SERPINC1, BTG2, RBFOX2, FHOD3, MXI1, MAP1B, PFN4, LOC400499, TET2, GNAI2, GPCPD1, TBC1D24, SMARCD1, PFKM, FAM135A, RAP1B, MYO6, TIMP3, RAB3IL1, ALX4, PHLDB2, CDKN1B, FLVCR2, SRSF4, MPDZ, POSTN, TARDBP, CRYAB, KIF2A, CD82, POLR2H, SLC6A1, OGT, MARK2, STOM, RAPGEF2, CD63, DLG5, TNRC6C
Column: aba9869_Table_S6.xlsx-Astrocytes_B-Unnamed_7
Caption: aba9869_Table_S6.xlsx

Genes (125): RPL15, RPL13A, RPL36AL, KIF1A, RPS27A, MEA1, COX5B, ATP5MC2, RPL36, NDUFS1, RPL10A, RPL37, RPL26L1, RPL27A, GABARAP, EIF4A2, RPS3A, COXFA4, RPL38, RPL14, ATP5PB, RPS14, NDUFA2, COX7C, CFL2, RPL31, GHITM, LOC400499, RPL23A, RPL28, B3GNT5, RPS11, HPGDS, NFS1, NDUFS4, ATP5MG, COX6C, RPL35, CKB, HIGD1A, SUCLA2, PABPC1, RPL35A, RPL17-C18orf32, ISCU, ATP5F1E, RPL32, COX5A, PLRG1, VAPA, RPSA, UQCRQ, ATP5F1B, RPL6, FEZ2, RPLP2, GLUL, NDUFS5, RPS27L, RPS12, NDUFB3, RPS24, RPL9, ATP5IF1, RPS10, RPS7, RPS17, NDUFV2, RPL29, RPS29, NDUFV1, SDHB, RPL7A, RPL10, EEF1A1, RPL18, NDUFS6, PPIF, CSDE1, RPL37A, ATP5MF, RPS21, RPL34, GLMP, RPS23, COX4I1, RPL7, UQCR11, TPT1, RPS3, OGDH, UQCRB, RPS6, CNBP, NDUFS7, RPS15, UQCRFS1, UBA52, PPAN, NAA50, RPS8, UQCR10, RPL27, RPS15A, ACP2, RPL39, ATP5ME, COX6A1, SLC25A6, RPS19, RPL23, RPS20, SQSTM1, RPS26, HAX1, TIMM10, ATF4, UBC, RPS4X, CHCHD2, FAM162B, YBX1, RPS2, ATP5PD, FAU
Column: aba9869_Table_S6.xlsx-Astrocytes_X-Unnamed_7
Caption: aba9869_Table_S6.xlsx

Genes (52): CHI3L2, AGRN, NT5DC3, NPC2, SCN2A, LRRC70, HPGDS, NME1, PLPP1, CYP3A5, FGFR2, PDE4D, NTM, GLRA1, TUBA3D, SOD1, CAMK2D, OAZ1, ATP6V0C, CRYZ, PABPC1, APOD, ACHE, KCP, PHGDH, SLC17A5, UGT2B15, EIF4EBP2, DPEP1, LYPD5, LRIG3, HEXB, CD63, ZNF362, CYP3A4, MELTF, ATP1A3, CTSF, ALDOA, PLIN5, EPHX1, B3GNT5, PRDX6, SLC2A1, ANPEP, PPIB, AASDH, EDA, ENDOU, SCD, EVA1A, EEF1A1
Column: aba9869_Table_S6.xlsx-Ensheathing_glia-Unnamed_7
Caption: aba9869_Table_S6.xlsx

Genes (51): PPIB, ATP1A3, SLC17A5, CYP3A5, UGT2B15, AQP1, AGRN, ANK2, ZNF362, DAB2IP, MMEL1, COL4A6, NRBP1, CTRB1, SPTBN1, FAM20C, PABPC1, EVA1A, ACP2, MBNL2, FOXP4, PRKAG2, SPARC, UBE2H, PHGDH, CPAMD8, IQSEC1, RPL7A, CKB, NPC2, RPL37A, RAP1B, KCNJ12, JAKMIP3, CDKN1B, NRG2, AKAP6, ATP6V0A1, PNLDC1, LDLRAP1, TPM1, PTP4A1, TXN, RAB3IL1, MINPP1, SLC7A9, EML1, SPEN, XDH, DGCR2, CYP3A4
Column: aba9869_Table_S6.xlsx-Perineurial_glia-Unnamed_7
Caption: aba9869_Table_S6.xlsx

Genes (178): CHRNA10, SV2B, BMP2, VPS13B, APOD, NPC2, MTMR3, CLIP1, PRPF8, FARP1, CTSD, JAKMIP3, SPEN, EVA1A, PDE7A, NRG2, SERPINC1, GRB14, ABHD3, PMP2, ENDOU, ANK2, SLC2A1, SLC24A4, LRIG3, TXN, ZNF362, POSTN, KIAA1217, LMAN2L, CSMD3, TSPAN11, RUSC2, CHRD, SKI, CDKN1B, TENM3, IFI44, ADORA2B, DPYD, MMP24, SOX2, MYBBP1A, CHD7, RBM14, CRYZ, TXNDC2, SLCO3A1, CLTA, CASK, BNIP3, DESI1, ACADSB, MAP7D2, SCD, HSP90AA1, DMD, PHRF1, ATP6V0A1, CD63, MPDZ, POU6F2, NBEA, NUPR1, URB2, OAZ1, SCARB2, PNISR, CYGB, KCNJ12, SRRM1, GULP1, ID2, EPB41L1, PDE4D, FAM13A, QKI, THAP3, RBM25, TCAIM, TAF3, PPIB, RBBP6, SLC16A12, ANPEP, DDX5, MICAL2, FOXG1, PPP1R10, OGT, FOXRED1, PHACTR1, CEP162, ARSJ, TAF15, EPHX1, ZNF318, NEURL2, PLEKHH2, LRIG2, ARGLU1, UBP1, PRP4K, WDSUB1, SOD1, NPC1, ARHGEF10, PPARG, UGT2B15, PPM1E, TTC14, SYNE1, PFKM, AKAP17A, DLGAP1, GPAM, GK5, PRKCB, ARHGAP20, DPEP1, VLDLR, FAM89B, ARHGAP35, ZNF106, MUS81, PSAP, HMGB1, PXDNL, FAM20C, SLC26A11, ACACA, ATP6V0C, NOVA1, DENND5A, COL6A5, SESN1, B4GALT1, ALX4, NR1H3, ALDH1A3, NAV3, TLK1, TNIK, SUGP1, APMAP, LRP2, FANCD2, PTK2, AKAP6, SMPD1, CYP3A4, TMED10, CYP2J2, MPP2, BIN1, CACNA2D3, MTUS1, ADK, SRSF4, TPM1, PLEKHA5, DDR2, PNLDC1, FASN, MELTF, ANKS1B, AUTS2, NTM, XDH, B3GAT2, SLC7A7, SFPQ, FERMT2, TLE4, MBNL2, G2E3, PPP2R5D, ZFHX4
Column: aba9869_Table_S6.xlsx-Cortex_glia-Unnamed_7
Caption: aba9869_Table_S6.xlsx

Genes (70): YWHAE, TIMP3, SERPINC1, OXSR1, SCD, POSTN, CTSF, ATF4, ANXA11, SLC22A5, UTY, CD63, ATP6V0C, SMARCD1, SRRM1, DAG1, MAP1B, CFL2, SIGIRR, RAP1B, MIDN, LRRC70, KLKB1, ACTG1, PPP4R1, LRIG3, PFN4, CEBPD, YWHAZ, CHI3L2, EVA1A, DDX3X, LAMP1, CDKN1B, PHACTR1, MYORG, KCP, ADAM10, TUBA1A, MDN1, MMP14, NPC1, TSPAN11, PSAP, A2M, TARDBP, EIF5A, EML1, TPM1, RBM14, HSPA5, EEF1A1, HYKK, TUBA3D, B3GNT5, RBMS1, LCOR, APOD, IGF2BP1, PDE4D, TXN, SYNCRIP, GNAQ, DAB2IP, GRIK2, PTP4A1, RTN4, VAT1L, MAP7D2, PROM1
Column: aba9869_Table_S6.xlsx-Injury-specific-Unnamed_7
Caption: aba9869_Table_S6.xlsx

Genes (89): CDK5RAP2, SIGIRR, SMPDL3B, PLOD3, PTN, CHRNA10, GLMP, PLXDC2, PMP2, ZNF512B, CMTM4, DAAM2, RBFOX2, NDST2, LIMA1, PTPRG, ZBTB20, FOXP4, SQSTM1, PER1, TET2, FAXC, CTSV, FTH1, CD63, A2M, SRGAP1, ENDOU, UNC93A, DSCAML1, CD82, TMEM82, PTPRD, FGFR2, GSTT4, AFMID, UNC5C, LAMP1, CALR, SCHIP1, HSPA5, TREH, CRYAB, MGST1, TMEM214, AKR1B10, THEM6, SCN2A, ANPEP, MARK2, EPB41L1, RAPH1, PEAR1, VEGFA, SLC7A9, FLVCR2, ZNF75D, NDRG3, SLC17A5, HSP90AA1, CACNA1G, KIF2A, ACHE, IQSEC1, TSPAN11, IGSF9, FYN, PRSS8, SCARB2, TMBIM6, DLG1, DAG1, AFF3, SMPD1, OXSR1, VAT1L, COL6A5, GPCPD1, YBX1, SEMA6D, HSP90B1, GPT2, CPM, BAHD1, ABCC1, CYP3A4, FTHL17, MIDN, HPCAL1
Column: aba9869_Table_S6.xlsx-G0-Unnamed_7
Caption: aba9869_Table_S6.xlsx

Genes (45): PLPP1, MMEL1, ZNF362, AGRN, IQSEC1, IGSF9, HPCAL1, PHLDB2, PLSCR3, UGT2B15, RAB3IL1, ERAP1, OBSCN, TENM3, PNLDC1, ANK2, ACP2, VLDLR, NTM, SCD, ABAT, FGF1, DSCAML1, CYP3A4, GUSB, DMRTA1, AASDH, ALK, PTN, LCOR, TMEM86A, SPSB1, COL6A5, PDE4D, A2M, TNXB, B3GNT5, XDH, PRP4K, CPEB2, NUPR1, PDE7A, NEURL2, CAMK2D, SRSF4
Column: aba9869_Table_S6.xlsx-G1-Unnamed_7
Caption: aba9869_Table_S6.xlsx

Genes (122): TAF3, GPR158, SYAP1, YWHAZ, PCBP3, MAPRE3, FCHSD2, CALM1, OBSCN, SRSF7, FARP1, CAMK2D, DPP10, ABCA5, SMPDL3B, PLCE1, HSP90AA1, CNTRL, SLC12A6, NEURL2, TNIK, FAM120A, DMRT3, EPHA5, NBEA, GNAQ, ANK2, CACNB2, RASGRF1, CHD3, CDK5R1, CACNA2D3, GABRB1, CSNK1A1, NRXN3, LCOR, SYNE1, NGB, PRKCB, NUPR1, PAFAH1B1, ZNF609, DGKQ, AJM1, SLC1A2, VAMP2, TOP1, FAM13A, GATAD2A, PALS1, TIAM2, ATP6AP2, RGS7, SCHIP1, RBM4, DLG1, CRIM1, PPP3R1, SHOC2, CADPS, ITPR1, GSK3B, CSNK1G3, HSPB1, KCND3, RAPSN, RTN4, DAP, HPSE, SYT11, PLCB3, TARDBP, PDE4D, NPL, CAMTA1, PUM2, SPSB1, CHM, ZNF362, YWHAE, ATP1B1, CTNNB1, KIF1A, WNK3, ALDOA, ZNF177, CHD7, EEF1A2, SNAP25, CPEB2, SLC30A7, GRB14, APLP2, GNAO1, PHACTR1, SYT1, GDAP2, TOB2, TLK1, MAP1B, XBP1, SEMA6D, SRRM2, CACNA1C, CHAT, PPP1CB, ELAVL4, SRRM1, ADRB2, NPC1, CPLX1, BSG, DNAJA1, HMGB1, MAP7D2, SPATA13, NRG2, PRKACA, KCNH7, RBMS1, DYNLL2, SLC6A1
Column: aba9869_Table_S6.xlsx-G3-Unnamed_7
Caption: aba9869_Table_S6.xlsx

Paper: PMC7438095 (part 3 of 3)
